Paper: PMC4815258 (part 3 of 3)
Gene lists read by software from the paper's tables and supplementary files (Rummagene). Names were converted to human gene symbols, whatever the organism studied; row order is not kept.

Column: 13148_2016_201_MOESM2_ESM.xls-Tab15_LTR-NC-siKDM3A-DEG-Table_15_DEGs_between_LTR_NC_and_LTR_siKDM3a_cells
Genes (1239): UQCRHL, CHIC2, PTBP3, PODN, CLIP3, ZNF724, USP16, CCDC159, C1R, ANGPTL6, GPR180, GALC, PC, PDGFC, H2AJ, INHBA, LPAR2, FAAH, TBC1D2, ATP13A3, DUSP23, AKAP10, H4C3, TMEM68, B4GALNT1, PBK, PSTPIP1, MRPS18A, COMT, MAMLD1, COX6B1, CCDC92, STC1, DOCK11, SLC38A2, FBLL1, RPL26L1, SART1, RTP4, TRAPPC2L, OAZ3, TUBB3, STARD7, ALDH3B1, ZNF428, RAD21, CXCL8, SRP54, TVP23C-CDRT4, MOB4, UHMK1, CREB3L1, RNF19A, PCMTD1, ZNF175, HSD17B1, ARSD, SCFD1, P3H3, COL12A1, FGL2, EIF4EBP2, SH2B1, MAP1LC3B2, CARD16, PPP4R3B, KPNA3, UBE2N, KRT19, ATP5ME, JKAMP, FHIP2B, REST, ZNF235, SLC27A5, NNMT, ZNF655, RPL37, SLC37A2, CNOT8, H4C16, RAB14, SCYL2, TIGAR, DCTN4, PDE7B, PRSS3, PTBP2, COMMD10, MBTPS2, SMARCA5, POLE2, RRAS, ADGRG1, USP14, SLC39A10, PPIB, VSIR, SLC7A8, NXPH4, PDLIM3, STAG1, RRM2, RAPGEF6, CDS1, SDSL, GPX4, ABCC4, ARHGEF25, GSTK1, RBM14-RBM4, TSLIG2, NEDD4L, RHEBL1, HIPK3, SOCS2, STX4, PROSER3, QRICH2, PPP2CA, GDAP2, CITED4, MALL, FBXL5, GMCL1, DCXR, MAP2K1, MFSD1, FBXO4, YJU2B, MYO9B, FBXO6, SBSN, ETFB, ROGDI, CLTC, ZBTB1, CFL2, PSMD12, GPATCH2L, PDZK1IP1, H2AC25, ADAM15, DAZAP2, P4HA3, WDFY1, CNN1, ACOT1, ATP1B3, ADAM10, CEP55, C1GALT1C1, FGF2, RHBDD2, ASAP2, CD248, NDUFB9, BAG5, GSTO2, GNB3, RO60, LRRC75B, VEZT, PRR11, OCIAD1, HOXD11, FBXL8, ORC2, AGPAT5, SYP, MFAP3, PLD2, BLOC1S1, COQ10B, SLC1A1, BCAP29, SPOCD1, IQCJ-SCHIP1, IFI44L, OR7D2, ELN, IER2, EIF3E, OLFML3, NTPCR, RRBP1, MYL5, PTX3, RANBP3, IDH3G, HDAC7, CASD1, BMI1, PENK, ARMC8, VIRMA, TFPT, AARS1, CLDN12, DOHH, EDF1, NDUFA13, PPDPF, OAS1, PTGER1, CATSPER2, IPO7, LRRCC1, SH2B3, TNPO1, COL13A1, FAABTP, S100A11, TMEM245, CLIC3, DONSON, SLC11A2, ZNF385A, CD36, SCHIP1, CCDC124, FEN1, FHL3, ZNF578, IFITM3, ZGPAT, TGFB1, SH3BGRL3, PUDP, MRPL12, TMEM167A, ACTG2, MSRB2, LHPP, GNAQ, MOB1A, GSTM2, HSD11B1L, CRKL, MAGT1, RIN3, C16orf95, NDUFA7, GGCT, TPM4, DOCK6, RPP38, MECR, TBK1, ZNF691, PPP1R37, SLC2A8, EXTL2, COL6A2, ATP5F1D, ENHO, TMEM87B, CIP2A, R3HCC1, RUVBL2, CNFN, CD320, POLR1G, GAP43, ADAP1, SAMD11, ASPH, BCAM, NDUFA3, ZNF83, NCKAP1, PET117, IL1RAP, DPY19L4, C20orf144, ARHGEF39, TMSB10, AZI2, TIMM10B, SIRT1, SPC24, VCPKMT, AKR1C2, VAT1, PDGFRA, DTWD1, SULF1, SNIP1, RAB8B, CHKB, DHX36, STARD10, CCDC167, DPCD, PPP3R1, RMI2, RASD2, SEH1L, FNTB, PEX14, SPPL2A, TMEM128, ATAD2, UPP1, EME2, CEP43, CPVL, RGS20, CCNA2, GSTZ1, MT1G, DPH1, NDRG4, ECI1, KIRREL3, MED4, SLC25A30, MAP4K5, ZYX, RIMOC1, RCBTB1, RNASEH2B, DNAJC10, HSPG2, ABTB2, PCOLCE2, ROCK1, CAPNS1, MACROH2A2, SEC22A, SEL1L, UBC, PTGES, PEX2, SSTR1, SLC6A8, POLD4, TSEN15, CTCFL, SGO2, GCNT1, MAP3K13, ACYP1, FGF7, DHFR2, LIPT1, INSYN1, CCDC9, PNPLA4, WNT5A, PPP1R3D, SERPINB2, MAZ, BLVRB, TEAD1, ZNF747, RECQL, TMEM219, HPF1, KIRREL1, AS3MT, CARNMT1, ABCD3, SLC1A5, CLPX, PYURF, LDHC, API5, ECSIT, YJU2, OGFR, ARMC9, IRF7, PCDHGC3, NRG1, TMEM217, PCSK7, RPL19, RGMB, SEC61A2, BORCS8-MEF2B, ERLIN1, RHOT1, GSAP, PODXL, CD40, ACSF2, IDUA, KIAA1755, OSTM1, ZFYVE16, THEMIS2, XPOT, MICALL2, PDZD8, ZNRD2, LIN7B, PALM2AKAP2, PSMC3, MEIS3, RPS11, VPS16, ERLEC1, FBXO17, COG6, SALL4, FSTL1, CYP11A1, ITGA5, TMEM14B, PRMT3, BST2, PDSS2, CRYM, CTXN1, TCAF1, FRAS1, ACTA2, TIPARP, TRADD, TCF7, PIK3CA, BROX, OPHN1, MTMR6, ABCG2, INAFM1, PDCD10, ATP11C, FIRRM, DDHD2, IFITM1, DGAT2, MXRA8, ZNF711, ASB3, RPS6KA4, ATG9A, TOX2, KCNK7, MAPRE2, ZNF639, CD47, ASTN2, TOP2A, ROM1, CPOX, RSPO4, MYPOP, ANKS3, BZW1, CAPS, NR2F1, GEMIN8, DNAJC12, CARD8, OAF, SLC37A3, TCF25, NREP, CNIH3, MATN2, BAIAP2, DHRS3, FAM167B, SERPINA1, PGLS, CNOT2, NHSL3, HSF4, TMEM234, AASDHPPT, STX8, CLIC4, ERCC6L, NKX6-1, MSMO1, DNAL4, PHOSPHO2, DIAPH2, BIRC2, SAA1, MAT2A, MX2, PDXP, RPS15, MYL9, TMEM97, UCN, LAMP2, EIF4A2, ANXA11, C5orf22, ZMAT3, HSP90AA1, MYBL2, SPON2, SLC35A5, TCF3, NICOL1, RANBP6, FLT3LG, RABGGTB, SERPINB7, RNPEPL1, MAF1, RCN2, HAUS7, SMURF2, MAP1S, TXNRD1, ORC4, DENND6B, ZWILCH, GALNT6, FNIP1, SURF1, CENPI, ISG15, TBX2, GPR137B, GTF2IRD1, OLA1, CLK3, FAM111B, SNRPD2, EPM2AIP1, PEMT, GPAM, OGA, CLTB, ZNF628, ITGA11, VSTM2L, KLHL9, MICOS13, FKBP14, LANCL1, RPL28, NPIPB15, RCE1, MED11, GANAB, PPARG, CLDND1, LIMS2, DMC1, CALM2, PTGIR, PUM2, DTNBP1, ZNF394, ATG2B, EDA2R, H1-2, ARL6IP1, BAMBI, DNAJC17, FZD6, TP53I3, HEG1, SMARCA1, BICC1, FAM3A, MT1H, MAD1L1, GNAI3, BCL3, NAE1, TMEM45A, ANPEP, TSN, IRX5, FAM174C, PLSCR3, BTBD7, SLC38A9, CCDC28B, C6orf141, ARPC4-TTLL3, RPS19BP1, CHORDC1, TTC32, UBXN7, RHOQ, MLPH, MAN2A1, OCEL1, NUDT18, IL4I1, SF3B1, SLC35F5, NES, SLC4A4, PRNP, CNOT7, DCUN1D1, FIS1, OSBPL5, CD46, FXYD5, PTGIS, POT1, UBR4, ERGIC2, MGME1, PMVK, DIAPH3, RCOR2, THEM5, ETS1, RFWD3, CDK1, FST, TRAPPC1, LYPLA1, LAMTOR2, PLA2G15, ATP5MF, ACY1, HAS2, DDIAS, CLYBL, PRPF40B, H2BC15, FABP3, FKBP2, EPHX1, ADM2, CA11, FANCL, PLEKHA3, NUDT22, CDK16, PIK3CB, NOL12, UQCC2, NDRG1, IL7R, CLDN11, LMNA, HSPB1, TIMM23B, MPND, SPATA20, AZIN1, MEST, NDUFB10, URGCP-MRPS24, PSMD10, PGF, RPL13, ARHGDIB, ANXA6, TAGLN, POGLUT1, WEE1, SRRM3, PPP2R1B, PELI3, SLC30A6, POMZP3, SIGIRR, ABCD1, YAP1, RILP, STT3B, CRYAB, HDHD2, ZFP91, CLU, ALG9, ZMYM2, PTPRN, TERT, PLSCR4, NUP37, MGST2, SOCS5, CUL5, MDK, ELMOD2, USP12, SLF1, LY6E, SIL1, CDCA2, REEP2, ZNF22, RCN3, NLGN3, CAMK2N2, EVI2A, CST3, TMEM263, HEXIM2, NQO2, GREM1, PDE4C, TMSB15A, AK1, UEVLD, LMCD1, FLNA, CCBE1, CSRP1, TROAP, MIB1, ECSCR, COXFA4L2, SYPL1, UBXN1, P2RX4, TNIP1, GASK1B, SPIN1, NKRF, CNOT12, TMED2, TMED7-TICAM2, PDLIM7, PKIA, HLA-A, PRKAR1B, AIDA, CEP192, MEF2B, FMNL1, ARHGAP11A, RNASE10, ERGIC3, PIEZO1, LIN7A, OAS2, TIMP1, BSCL2, APAF1, HAT1, SETDB2, BEX1, SFT2D1, CHST14, IPO11, SERAC1, NDC80, NTF4, DPP8, TBC1D19, TTK, GUK1, SLC39A6, NBN, ZNF70, STAMBPL1, CSKMT, ANLN, EIF5A2, ESF1, ADAM12, DRC8, IL32, PPP1R14A, LPGAT1, LMOD1, ZNHIT6, FAM117A, TSPAN6, DNAJC16, TMCO1, HIF1A, IER5L, ADAMTS12, YIPF4, RRAGC, C2CD5, EVL, SGF29, GFUS, FBXO34, ZDHHC24, KCNE2, EIF4EBP3, ZNF595, IGFBP6, SLC35D1, PLEKHA1, TLE5, DSEL, SLC71A2, PLCD3, PPP1R14B, CHID1, OTUD4, MSX2, IKBIP, STK4, FOXP4, NUP153, COX7A1, CPA4, PPM1M, PAPOLA, NUP58, FAM131C, PAPPA, BGN, PRIM1, FAM89B, C14orf93, SPRED2, TMEM175, PFKL, LACTB, RSPO3, RPS10-NUDT3, NCAPG, RND3, TBCEL, B9D1, IRS4, H2BC12, ABHD14A-ACY1, CCDC138, MOSPD2, SERF2, PLEKHO1, RACGAP1, FLYWCH2, UNC45A, DCN, CSF2, MICOS10-NBL1, CCDC82, PAM16, IGFBP4, TMEM181, AUP1, GNPTG, HAGH, SELENOM, NUPR1, MTX3, ACACA, CTRC, MARK4, ERI1, THTPA, CTSL, CTH, MAPK8, MTFR1, TRAM1, CDK15, GINM1, TRIAP1, DHRS12, PREPL, KCTD9, KPNA4, CDC27, PPCS, ABCG4, LDB2, MTX2, GSDMB, ZNF738, EDEM3, PIGY, PRKACB, TCF7L1, NIPA2, HVCN1, IMP4, NCEH1, TMEM91, LIME1, BIVM-ERCC5, MCL1, PRKD2, PQBP1, CUL4B, TAF10, CARS1, OSGEPL1, CTSF, PCK2, SELENOT, IFI35, ZXDB, ZNF432, KIAA1614, ACRV1, BNC2, CUEDC2, WDR36, ASS1, FASTKD2, SLC25A1, CAPN3, MCRIP1, UBLCP1, CRIM1, ETV2, TCEA3, ADAMTS1, TRIB1, ANGPTL1, PINLYP, CAB39L, SYNGR1, MRPS21, IVNS1ABP, PLOD2, EEF1A2, PDE6G, MDGA1, THAP4, POC1B, ZNF688, MME, NENF, LZIC, TCP11L2, HSBP1L1, GBA1, ERRFI1, POLR2F, PPIG, IFI6, SEZ6L2, CXCL5, ATP6V1A, COMTD1, IFI27, WDR76, NAALADL1, TP53INP1, KCTD4, IGFBP7, RAMP2, PRKD3, NMRAL1, RAP1B, NANOS3, SCO2, CAB39, SHISA4, SLC35G2, RHBDD3, MFAP4, EPN1, ATOX1, TMEM116, SMIM8, MPZL3, HACE1, PPP1R15A, NEDD4, ARPIN-AP3S2, MAP6, AP3B1, LIMA1, C19orf33, ZC3H12C, DYNLT4, DIS3, PLEKHA2, FBXO2, AKAP19, SSC5D, MCFD2, SCG5, IDE, CDRT4, PPIL2, RBMS1, SPATA24, HYPK, ABCE1, NOTCH2, IMMP1L, PPP4R2, VMO1, TYSND1, METTL26, CC2D1A, KLF4, TRAPPC5, GNG10, LTBP3, ERAP2, APRT, CENPT, PRRX2, COPE, TRPT1, H2BC5, USP48, ARGLU1, LMAN1, TGFBR3L, NR1D2, EVA1B, KLHL18, ASAP1, TFPI2, AKR1C1, CSNK1A1, ZDHHC18, CHAMP1, TMEM200A, RPL36, CRADD, HESX1, MSTO1, UGCG, DEFB131A, IRF3, SSR3, BCL7C, ABHD13, CNIH2, AGTRAP, ADNP, HEATR5B, BCAT1, GSTCD, KLHL27, TCIM, FAM86B2, NCAM1, HSPB7, CDC42EP2, DENND4C, APOLD1, NAA50, GBGT1, RIOK2, DNAJB4, HMGA2, ZCCHC10, DDIT3, EVI2B, C1QTNF12, HSPB6, LYSET, CKAP2L, ASPM, RNF25, APCDD1L, LRRC43, POGLUT3, NRAS, SIKE1, H4C11, MRPL27, CPNE3, DDX17, ATE1, IFT27, NBEAL1, NUDCD1, GPC3, POLE3, CEPT1, MREG, SHKBP1, SLC4A7, ADO, PRKCA, DHX15, USE1, VPS28, HIGD1B, DDX3X, RAB6A, ALG8, TSPAN18, TRMT1, DAGLB, MTREX, HMG20B, LEPROTL1, DNAJC9, NPHP1, S100A7, HOXC5, KRTAP1-5, REC8, PCNX4, EED, SSR1, MSL2, COMMD8, CAPN7, C9orf153, HYKK, ARCN1, IFIT1, ARFIP1, ID3, BUB1B, ITPRIPL2, HABP4, PF4V1, NRN1, PCDHGA7, FRA10AC1, CHCHD10, MICU3, DLGAP5, CDK11B, C8orf44-SGK3, PIGQ, SNX14, KCTD17, RRM2B, ATP10D, TM2D1, CALB2, CALHM4, EMSY, NUDT6, SSH3, SHCBP1, CUL2, NDUFA8, PRRG2, SWSAP1, CGREF1, TNFSF12-TNFSF13, NTNG2, IGFBP5, C1GALT1, RWDD4, SLC35E3, SMAD6, CRLF1, ECE1, MDM2, DDX39B, S100A13, FANCD2, CRELD2, PSMD5, NKIRAS1, SYNGR3, EI24, GPATCH11, KATNAL2, TCF4, SLC27A4, COL27A1, CCND1, CBS, IFI27L1, SPTAN1, PIGBOS1, POLL, DGCR6L, APOBEC3F, TMEM60, SLC33A2, COPZ2, FRMD6, LRR1, CD68, MMP3, HACD2, CRABP2, CEBPZ, DEK, DNAJC1, SPACA9, SOD3, NDUFC2-KCTD14, NFATC4, LY96, MX1, TIFA, SERINC3, MYO18A, PITX2, TM9SF2, GON7, CIMAP1B, GADD45GIP1, RARA, FBXW4, LGALS1, CEP170, POC1B-GALNT4, SEC22B, PFDN4, VAC14, GTF2E1, NEFM, ACADS, RTN4, TMEM190, CETN3, QPRT, LUC7L2, RBM18, UPF2, RHOC, GNE, HDAC5, S100A6, HERC6, IDNK, KRTAP2-3, TESK1, NAA10, POLR2I, MAP7D1, C19orf53, NICN1, H3C13, TZMP1, NBPF8, PRSS54, DHX58, IPO8, HEATR5A, XPO1, CAPZA1, RANGRF, RCC1L, LRRC23, TMEM141, ZDHHC16, TPM2, GNB4, SDF2L1, CNOT6, ZFC3H1, TM9SF3, MRPL50
